Gene lists read by software from the paper's tables and supplementary files (Rummagene). Names were converted to human gene symbols, whatever the organism studied; row order is not kept.

Genes (10): MT-ATP6 MT-ND4 MT-CYB MT-ND1 MT-ND3 MT-CO2 MT-ND2 MT-CO1 MT-ND6 MT-ND5
Column: Data_Sheet_1.docx-0-Table_S1_All_association_results_of_mtDNA_variations_with_triglyceride_2; Data_Sheet_1.docx-1-Table_S2_All_association_results_of_mtDNA_variations_with_total_cholesterol_2; Data_Sheet_1.docx-2-Table_S3_All_association_results_of_mtDNA_variations_with_low-density_lipoprotein_cholesterol_2; Data_Sheet_1.docx-3-Table_S4_All_association_results_of_mtDNA_variations_with_high-density_lipoprotein_cholesterol_2; Data_Sheet_1.docx-4-Table_S5_All_association_results_of_mtDNA_variations_with_left_ventricular_ejection_fraction_2
Caption: lipidomic profiling. Details were described in our previous study (Qin et al., 2020), see **Supplementary Material**  Click here for additional data file

Genes (5): MT-ND5 MT-ND4 MT-CO1 MT-ND6 MT-CO2
Column: fgene-12-630359.nxml--Gene_region
Caption: associated with TRIG. The results of potential associations (P < 0.05) were presented in **Table 3**  Relationships of mtDNA variations with traditional lipids (P < 0.05)MT-ND6D-loopMT-CO1MT-ND5MT-RNR2MT-CO2MT-ND4

Paper: PMC8027325
